Source: Rummagene, which extracts columns of genes from supplementary tables. Genes are given as human symbols even where the study used another organism, and not in the table's order.

Genes (7): B3GNT9 CLDN7 CNOT6 FLNA GLYATL1 NSD2 SACK1H
Column: v1.xml-Table_1-Candidate_Gene

Paper: PMC5393267
